Paper: PMC3259213
Gene lists read by software from the paper's tables and supplementary files (Rummagene). Names were converted to human gene symbols, whatever the organism studied; row order is not kept.

Column: 1471-2407-11-507-S4.XLS-LIMMA_SignificantGenes_NoFC-cut-GeneSymbol
Caption: [13,21,22]. A subset of 126 genes showed at least 2-fold expression changes (Additional file **4**)  Additional file 4Table S4. Differentially expressed genes between 17 fusion-positive and 20 fusion-negative tumor samples with at least 2-fold expression changes as determined by modified t-statistic (FDR ≤ 0.05)  Click here for file
Genes (106): ACSL5, ACTG2, ADAMTS1, ADGRF1, ADGRF5, AGR2, ALOX15B, AMPD3, ANKRD34B, ANPEP, APOD, ARHGDIB, ATP8A2, BAMBI, BANK1, CACNA1D, CD24, CDC42SE2, CDO1, CEACAM1, CEP15, CLDN1, CNTNAP2, CRISP3, CSGALNACT1, CYBRD1, DEPDC1, DNASE2B, ELAPOR1, EPHA6, ERG, F3, F5, FAM111B, FAM135A, FFAR2, FMOD, FRK, GCNT1, GHR, GNMT, GUCY1A1, H3C2, HEXA, HHIP, HLA-DMB, HPGD, INPP4B, ITPR1, KCNC2, KCNH8, KCNN4, KIF16B, LAMC2, LDHB, MAOA, MCOLN2, MIPEP, MME, MUC13, MYO6, NCALD, NKAIN1, OAT, P3H2, PCDHB10, PCP4, PDE3B, PDE5A, PDE8B, PIGR, PLA1A, PLA2G2A, PLA2G7, PLIN2, POPDC3, PWWP3B, RAB27A, RELN, RGS17, RHOU, SCGB1D2, SEMA6A, SERPINA3, SH3RF1, SLC22A3, SLC26A2, SLC38A4, SLC44A5, SLC5A1, SMOC2, SORL1, STEAP4, SYNJ2BP, TCIM, TDO2, TDRD1, TENM1, TFF3, TM4SF1, TMC5, TMEM178A, TMEM45B, TRIM2, VLDLR, ZNF614

Column: 1471-2407-11-507.nxml--Unnamed_0
Caption: also found to be significantly upregulated in fusion-positive patients in the validation cohort (Table **1**)  Deregulated WNT, TGF-β and BMP signaling in fusion-positive tumors:GeneSymbolACVR1ACVR2BBMP7BMPR2FZD3FZD5FZD7FZD8LRP1LRP6MAP3K7PRKCHPRKD1SMAD2SMAD5SMAD9TCF7L2TGFBR3
Genes (18): ACVR1, ACVR2B, BMP7, BMPR2, FZD3, FZD5, FZD7, FZD8, LRP1, LRP6, MAP3K7, PRKCH, PRKD1, SMAD2, SMAD5, SMAD9, TCF7L2, TGFBR3

Column: 1471-2407-11-507-S3.XLS-noFC-cutoff_sort-GeneSymbol
Caption: tumor and normal prostate tissues. Considerable transcriptional deregulation was identified in the malignant tissues: 26**3**  Additional file 3Table S3. Differentially expressed genes between 48 benign and 47 tumor samples with at least 2-fold expression changes as determined by modified t-statistic (FDR ≤ 0.05)  Click here for file
Genes (202): ABCC4, ABHD2, ACSM1, ACSS3, ACTG2, ADAM32, ADAR, AGPAT3, ALDH1A3, ANGPT1, ANKRD17, ANKRD34B, ANO5, ANPEP, AOX1, APOF, ARHGAP32, ARHGEF26, ARMCX1, ASPN, ATP2B1, ATRNL1, AZGP1, B3GALT2, BAMBI, BAZ2A, BCOR, BGN, BRD2, C12orf75, CACNA1D, CACNA2D1, CAMKK2, CCDC6, CCDC68, CD177, CD38, CDK12, CEMIP2, CFL2, CHAMP1, CHD6, CHRDL1, CMTM4, COL1A1, COL1A2, CREB3L1, CRISP3, CS, CXCL13, CYP27A1, DAPK1, DDAH1, DDX21, DICER1, DIP2B, DNAH5, DNAJC10, DPT, DSC3, ECPAS, EGR1, EIF4G1, ENO1, EP300, EPCAM, ERG, ERGIC1, F2R, F5, FAM117B, FASN, FLRT3, GALNT7, GCNT1, GDF15, GJA1, GPR87, GSTM3, H1-1, H3C2, H4C3, HACD1, HBB, HDLBP, HIVEP1, HUWE1, HYOU1, IMPDH2, JAG1, JCHAIN, KIF5C, KMT2A, KRT15, KRT23, L3MBTL4, LARP1, LBH, LCOR, LIG3, LRCH2, LRIG1, LRRN1, LTF, LUZP2, MAOA, MED13L, MICAL2, MLEC, MME, MPPED2, MS4A8, MSMB, MT1G, MTARC1, MYC, MYH10, MYO6, NAALADL2, NEDD4L, NEFH, NETO2, NOLC1, NTN4, NUFIP2, OGN, OLFM4, OR51E2, P3H2, PCP4, PHF12, PI15, PLA1A, PLA2G7, PLN, PMEPA1, POSTN, PRDM5, PRKCSH, PROM1, PRR16, PRRC2B, PRRC2C, PSD3, PTPN13, RAB3B, RAB3IP, RALGAPA2, REPS2, RND3, RPF2, RRM2, SCN7A, SEL1L, SETD5, SFRP4, SH3RF1, SIM2, SLC14A1, SLC15A2, SLC18A2, SLC22A3, SLC26A4, SLC27A2, SLC36A1, SLC39A2, SLC7A1, SLC7A11, SPATA6, SPOCK1, SPOCK3, SPON2, SPP1, SRD5A2, SRRM2, STK33, STX19, TBC1D16, TDRD1, TGM4, THBS4, TKT, TMEFF2, TMEM268, TMEM45B, TMTC4, TP53INP1, TPX2, TRIB1, TRIM36, TSPAN13, TUG1, UAP1, USP54, UTRN, VSNL1, XPO6, ZDHHC9, ZNF146, ZNF217, ZNF462, ZNF483
